Paper: PMC10034127 (part 10 of 19)
Gene lists read by software from the paper's tables and supplementary files (Rummagene). Names were converted to human gene symbols, whatever the organism studied; row order is not kept.

Column: mmc16.xlsx-Supplementary_Table_15A-Unnamed_4; mmc16.xlsx-Supplementary_Table_15B-Unnamed_3
Genes (1192): AAAS, AACS, AARS2, AARSD1, ABCB1, ABCB10, ABCF2, ABHD11, ABHD12, ABHD14B, ABHD5, ACADM, ACADS, ACADVL, ACAP2, ACBD5, ACBD6, ACBD7, ACSF3, ACSL1, ACSS3, ACTN4, ADD1, ADGRG1, ADSL, AFG2A, AGO2, AGPAT1, AGPS, AGTPBP1, AHCY, AIDA, AIFM2, AIMP2, AKR1A1, AKR7A2, ALDH16A1, ALDH2, ALDH3A1, ALDH3A2, ALDH4A1, ALDH5A1, ALDH7A1, ALDH9A1, ALDOA, ALG9, ALPL, ALS2, AMACR, AMPD2, AMPH, ANAPC16, ANGEL2, ANKHD1-EIF4EBP3, ANKLE2, ANKMY2, ANKRD17, ANKRD52, ANO10, ANP32E, ANXA4, ANXA5, ANXA6, AP1B1, AP1G1, AP1G2, AP1S2, AP2A1, AP2A2, AP2S1, APEH, API5, APOOL, ARF4, ARF6, ARFGAP1, ARHGAP32, ARHGEF10, ARHGEF11, ARID3A, ARIH2, ARL5A, ARL6, ARL6IP5, ARL8B, ARMC10, ARMCX3, ARPP19, ARSB, ART5, AS3MT, ASF1A, ASF1B, ASH2L, ASL, ASNS, ASRGL1, ATAT1, ATE1, ATG16L1, ATG7, ATG9A, ATIC, ATP13A3, ATP1A1, ATP1B1, ATP2A3, ATP2B1, ATP2B4, ATP6V1B2, ATP6V1C1, ATP6V1H, ATP9A, AVL9, BACE2, BACH1, BCAM, BCAP31, BCAT1, BDH1, BDH2, BECN1, BET1L, BIRC6, BLM, BLOC1S3, BLOC1S4, BLVRA, BPNT1, BPTF, BRIP1, BSDC1, BZW1, C11orf68, C14orf119, C17orf75, C2CD5, C2orf76, C4orf33, C5orf24, C6orf120, C8orf82, CA2, CAAP1, CABLES2, CADM4, CAMK1, CAMKMT, CAP2, CAPN1, CAPN7, CAPRIN1, CASKIN2, CASP2, CASP8, CAT, CBX3, CCDC134, CCDC22, CCDC43, CCDC93, CCM2, CCNDBP1, CCT8, CD151, CD46, CD99, CDC25B, CDC45, CDC50B, CDCA3, CDH1, CDH6, CDK2, CDK4, CDK5, CDK5RAP1, CDK5RAP3, CDS2, CEP170, CEP170B, CEP97, CEPT1, CFAP20, CFAP418, CGN, CHAF1A, CHKA, CHLSN, CHMP1B, CHMP2A, CHMP2B, CHMP4B, CHMP5, CHP1, CHTF8, CIAO1, CISD1, CLDN4, CLGN, CLPTM1L, CLUH, CMIP, CNOT12, CNP, COA7, COASY, COBLL1, COCH, COG2, COG4, COG6, COL12A1, COL2A1, COL6A1, COMMD3-BMI1, COMT, COPB2, COPS6, CORO7-PAM16, CPD, CPLX1, CPOX, CPT2, CRABP2, CRAT, CRB3, CRELD1, CRELD2, CROT, CRYBG3, CRYL1, CSDE1, CSK, CSNK1D, CSNK1E, CSNK1G3, CSPP1, CSTF3, CTDSPL, CTNNB1, CTNNBL1, CUEDC1, CUL1, CUL2, CUL4A, CUL4B, CUL9, CYB5B, CYB5R4, CYBA, CYFIP2, CYLD, CYP4V2, DAAM1, DCAF11, DCAF13, DCAF16, DCAKD, DCBLD2, DCK, DCTN3, DCUN1D1, DCXR, DDR1, DDX19A, DDX21, DDX28, DDX39B, DDX42, DDX47, DDX49, DDX5, DDX50, DDX54, DDX6, DECR1, DENND6A, DERA, DGCR2, DGKE, DHCR7, DHRS3, DHX29, DHX38, DHX40, DIABLO, DIAPH1, DIAPH2, DIAPH3, DIS3, DIS3L, DLST, DNAJA3, DNAJB1, DNAJB14, DNAJB2, DNAJC1, DNAJC5, DNAJC7, DNPEP, DNPH1, DPAGT1, DPH6, DPM1, DPP7, DPY19L1, DSN1, DUT, DYNC1H1, DYNC1I2, DYNC2H1, DYNLL1, DYNLL2, DYRK1A, EBP, ECD, ECH1, ECI1, ECSIT, ECT2, EDF1, EEF1A2, EEF1D, EEPD1, EFCAB14, EFHD2, EHF, EIF2AK4, EIF2S1, EIF3K, EIF4EBP1, EIF4G2, EIF5A2, ELAC2, ELP5, ELP6, EML3, EMP2, ENDOG, ENO1, ENO2, ENOSF1, ENPP1, ENPP4, ENTPD5, EPB41, EPHA5, EPN2, ERAL1, ERBB3, ERGIC3, ERLIN2, ERMP1, ERO1B, ESCO1, ETFB, ETNK1, EVL, FAF1, FAHD2A, FAM114A1, FAM120B, FAM91A1, FANCL, FARP1, FASN, FASTKD5, FBP1, FBXL18, FBXO30, FBXW8, FCGRT, FDXR, FGD4, FGGY, FHOD1, FKBP7, FLCN, FLOT1, FLOT2, FNTA, FRMPD3, FSCN1, FTO, FXN, G3BP2, GAA, GABARAPL2, GABPA, GAK, GALC, GALNT12, GALNT7, GALT, GAP43, GAS2L3, GBA2, GBF1, GCAT, GCFC2, GCLM, GCNT1, GDI1, GEMIN5, GFPT2, GGCT, GGCX, GHDC, GLDC, GLRX, GLS, GMNN, GNE, GNG5, GNL2, GNPAT, GNPDA1, GNPDA2, GNPNAT1, GOLGA8N, GORASP1, GOT1, GPALPP1, GPAT4, GPATCH11, GPATCH8, GPD1L, GPR180, GPRIN1, GPT2, GRAMD4, GSN, GSR, GSTK1, GSTM2, GTF2A2, GTF2H2, GTSE1, GUK1, HADHA, HAPLN3, HAT1, HAUS4, HBB, HCFC1, HDAC6, HDGF, HEATR3, HEXIM1, HINT2, HIRIP3, HK1, HLA-C, HLCS, HMGA2, HMGB2, HMGCL, HMGCR, HMGN5, HMOX1, HNRNPR, HOOK3, HSD17B4, HSDL1, HSPA13, HSPB1, HSPE1-MOB4, ICA1, IDH1, IER3IP1, IFIT1, IFT56, IFT81, IFT88, IGF2BP2, IGF2BP3, IGSF3, IKBIP, IKBKB, ILK, IMMT, INTS15, INTS8, IPO13, IQGAP1, IRGQ, ISCA1, ITGA1, ITGA2, ITGA5, ITGA6, ITGAV, ITGB3, ITGB5, ITPKC, ITPR2, ITPR3, JMJD6, KATNAL1, KATNB1, KHNYN, KIAA0930, KIAA1549, KIF14, KIF20A, KIF23, KIF5B, KIF7, KIT, KLF16, KLHL13, KLHL14, KNSTRN, KNTC1, KPNA4, KRABD3, KRT84, KTI12, L3HYPDH, LAGE3, LANCL1, LATS1, LBR, LDHB, LHPP, LIG1, LIMD2, LIN52, LIN7A, LIPA, LLGL1, LMAN1, LMAN2L, LMF2, LMOD1, LNPEP, LNX2, LONP2, LPCAT3, LPCAT4, LPIN1, LRCH4, LRP1, LRP6, LRR1, LRRC40, LRRC41, LRRC42, LSM14B, LSM2, LSM4, LUZP1, LYAR, LYPLA1, LYPLA2, LZTFL1, M6PR, MAEA, MAGOHB, MALT1, MAN2A1, MAP1LC3A, MAP1LC3B, MAP2, MAP2K1, MAP2K7, MAP4, MAP4K3, MAP4K5, MAPK13, MAPK8, MAPK9, MBTD1, MCEE, MCFD2, MCM2, MCM3, MCM6, MCM7, MDH1, ME1, MED17, MED20, MED22, MED24, MED28, MED30, MED4, MED8, MEGF9, MFF, MGAT1, MGAT2, MICAL2, MID1, MID1IP1, MIER3, MIOS, MISP, MMADHC, MMS19, MOB1B, MPP1, MPP2, MPV17L2, MPZL1, MROH1, MRPL37, MRPL39, MRPL40, MRPL53, MRPS11, MRPS22, MRPS27, MRPS28, MRPS34, MSH6, MSX1, MTARC2, MTERF3, MTF2, MTHFR, MTHFS, MTMR6, MTPN, MTR, MYBBP1A, MYO1C, MYO6, MZT1, N4BP1, NAA16, NAA25, NAAA, NAB1, NAB2, NADK, NAGK, NANS, NASP, NAT14, NCAPH2, NCEH1, NCK1, NCK2, NCKAP1, NCOA1, NDC1, NDRG3, NDRG4, NDUFA7, NDUFB10, NDUFB11, NDUFB3, NDUFB5, NDUFB6, NDUFB7, NDUFV1, NDUFV2, NDUFV3, NECAP1, NEDD8, NEDD9, NEK1, NEK7, NELFB, NENF, NF1, NFKB1, NFKB2, NIPSNAP1, NLN, NMD3, NME3, NMRAL1, NNT, NOA1, NOB1, NOC3L, NOL3, NOMO2, NOTCH2, NOVA1, NOXA1, NPHP3, NPLOC4, NQO1, NR2F6, NR3C1, NRAS, NSL1, NT5C, NT5DC2, NTMT1, NUB1, NUCB2, NUDCD2, NUDT14, NUP155, NUP50, NUP58, NUSAP1, OCIAD1, OCLN, OCRL, OMA1, OS9, OSBP, OSBPL11, OSBPL2, OSTM1, OTUD6B, OXR1, OXSR1, P4HB, PAAF1, PACSIN1, PAF1, PAK1, PAK1IP1, PALD1, PALLD, PARD6B, PARN, PARP2, PATZ1, PCBD1, PCCA, PCMTD2, PCNA, PDCD4, PDIA6, PDLIM5, PDRG1, PDSS2, PDXP, PEA15, PEX14, PEX3, PFDN2, PFKL, PFN2, PGM1, PGM3, PGRMC1, PHB1, PHF23, PHKG2, PHYH, PHYHD1, PI4KA, PIGS, PIK3C2G, PIP4K2A, PIP5K1C, PIR, PITHD1, PITPNA, PITPNM1, PKMYT1, PLA2G4A, PLBD2, PLCB1, PLCB3, PLCD1, PLCD3, PLEK2, PLEKHA2, PLK1, PLOD1, PLOD3, PLPP6, PLXNA1, PM20D2, PMM1, PMPCB, PNO1, PNPO, POFUT4, POGLUT1, POLA1, POLD2, POLDIP2, POLE2, POLE4, POLR1D, POLR1E, POLR2M, POMK, POP1, PPAT, PPIL1, PPM1A, PPP1R14B, PPP1R14C, PPP2R1B, PPP2R5E, PPP6R3, PRADC1, PRDX5, PRIM1, PRIM2, PRKAB1, PRKAG1, PRKAR1A, PRKCD, PRKCSH, PRMT5, PROM1, PRPF18, PRPF6, PRR11, PRR15, PSAT1, PSME1, PSME2, PSME3, PSTPIP2, PTBP2, PTGES2, PTP4A2, PTPN6, PTPRJ, PTRH2, PUM1, PURA, PWP1, PYCR2, PYGL, QPCTL, QRICH1, QSER1, QSOX1, RAB18, RAB1A, RAB1B, RAB21, RAB28, RAB2A, RAB39A, RAB3B, RAB3IP, RAB6A, RAB6B, RABGAP1, RABGGTA, RABGGTB, RALB, RALGPS2, RANBP2, RANBP6, RAP1GAP, RASA3, RBBP4, RBBP7, RBL1, RBL2, RBM22, RBM3, RC3H2, RCN2, RDH11, RDH14, REEP1, REEP5, RFK, RGL2, RHOD, RIF1, RIGI, RILP, RIMOC1, RNASEL, RNASET2, RNF123, RNF2, RNF214, ROCK2, RPA3, RPF2, RPL23, RPL23A, RPN1, RPS15, RPS19BP1, RPS27A, RPS4X, RPS7, RRM1, RRP12, RRP15, RRP7A, RRP8, RSL1D1, RSPRY1, RTCA, RTN1, RTN2, RTN3, RUNDC1, RWDD4, RXRA, S100A16, SACM1L, SAE1, SAMD4B, SAPCD2, SBNO1, SCCPDH, SCFD1, SCOC, SCP2, SCRN1, SDHAF3, SEC11A, SEC14L2, SEC23A, SEC24C, SEC61A1, SEC61B, SECISBP2L, SELENBP1, SEMA3B, SEPTIN5, SEPTIN8, SEPTIN9, SERAC1, SERBP1, SERF2, SERPINB1, SERPINB9, SF3B2, SF3B6, SFN, SFT2D3, SFXN1, SFXN2, SGTA, SH3BP1, SH3D19, SH3GL2, SH3GLB2, SH3KBP1, SH3PXD2B, SHCBP1, SHOC2, SHROOM4, SHTN1, SIAE, SIGIRR, SIRT2, SIRT5, SIVA1, SIX4, SIX5, SKA3, SKP2, SLC12A2, SLC12A4, SLC12A7, SLC15A1, SLC1A4, SLC1A5, SLC25A24, SLC25A25, SLC25A3, SLC25A40, SLC27A3, SLC27A4, SLC27A6, SLC30A5, SLC35D1, SLC39A14, SLC39A6, SLC4A2, SLC7A1, SLC9A1, SLFN5, SLK, SMAD3, SMARCA4, SMARCA5, SMARCAD1, SMPD4, SMYD5, SNAP29, SNIP1, SNRNP27, SNRPD2, SNRPE, SNTB1, SNTB2, SNX7, SPAST, SPATS2, SPC25, SPRY1, SQLE, SQSTM1, SRD5A3, STAM2, STARD10, STAT2, STAT3, STAU1, STIM1, STK17B, STK38, STRAP, STRBP, STT3A, STX17, STX3, STX5, STX6, STXBP2, STXBP4, SUMO2, SUMO3, SURF6, SUZ12, SYNE2, SYTL4, TAF4, TAF6, TAGLN3, TANC1, TBC1D24, TBC1D5, TBPL1, TCAF1, TCEA1, TCEAL1, TCEAL3, TCF4, TDG, TDRD7, TDRP, TECR, TEFM, TFDP2, TGFA, THBS1, THG1L, THUMPD1, THYN1, TIMELESS, TIMM50, TIMP2, TIPIN, TIPRL, TK1, TKT, TLE3, TLK1, TMCC1, TMED4, TMED5, TMEM106C, TMEM134, TMEM164, TMEM192, TMEM209, TMEM230, TMEM237, TMEM245, TMEM259, TMEM263, TMEM33, TMEM41A, TMEM43, TMEM62, TMLHE, TMSB4X, TMT1A, TMTC3, TMUB1, TMX1, TMX3, TNFAIP8, TNFRSF10A, TOM1L1, TOMM34, TOR1AIP2, TP53I11, TPM1, TPPP3, TPRG1L, TRABD, TRAPPC12, TRAPPC4, TRIM16, TRIM25, TRIP12, TRIP6, TRMT11, TRMT13, TRMU, TSC22D4, TSG101, TSR1, TTC14, TTC19, TTC39B, TTC5, TUBG1, TULP3, TUSC1, TUSC3, TVP23B, TWF1, TWF2, TXN, TXN2, TXNDC12, TXNDC15, TXNRD2, TYK2, TYW3, UAP1L1, UBA2, UBA3, UBAP1, UBE2G2, UBE2K, UBE2L3, UBE2S, UBE2T, UBE2Z, UBE4B, UBL3, UBR2, UBR7, UBXN2B, UBXN6, UFSP2, UGDH, UPP1, UQCRB, UQCRH, USP1, USP24, USP3, USP4, USP48, USP5, UTP15, VASN, VAV2, VBP1, VCL, VDAC1, VKORC1, VMA21, VPS37A, VPS54, VRK1, VWA8, WDHD1, WDR4, WDR44, WDR45B, WDR48, WDSUB1, WNK2, WTAP, XIRP2, XPO4, XPOT, XRCC1, XRN1, XTBD1, XYLB, YBX1, YEATS4, YIF1A, YRDC, YTHDF3, ZBED1, ZBED3, ZBTB35, ZDHHC20, ZFAND5, ZFR, ZFYVE19, ZNF143, ZNF148, ZNF618, ZNF621, ZNF703, ZNHIT6

Column: mmc16.xlsx-Supplementary_Table_15A-Unnamed_5; mmc16.xlsx-Supplementary_Table_15C-Unnamed_2; mmc16.xlsx-Supplementary_Table_15C-Unnamed_3
Genes (266): AAK1, AASDHPPT, ABCB7, ABCC5, ACTN1, ACTR1B, AIP, AKR1B1, AKR1C2, ANKHD1, ANKRD54, AP1M1, APRT, ARID4B, ARL14EP, ARL16, ARL8A, ARV1, ATP2A2, AZI2, B3GLCT, BAG3, BAG4, BIRC5, BLTP3B, BORCS8, CAMK1D, CASD1, CASP10, CCNA2, CCNE1, CDC26, CDIPT, CDK1, CHCHD1, CHCHD4, CLPB, CNPY3, COL4A1, COPB1, COX4I1, CROCC, CSNK2A2, CSTA, CTBP2, CTTNBP2, DAG1, DENND4C, DHFR, DNAH10, DNAJC2, DOCK11, DTD1, DUS1L, DYNLRB1, EDEM2, EIF3G, EIF3L, EIF6, ELMOD2, ELP2, EMC10, ENGASE, ENSA, EXOSC9, FAU, FBXO9, FLVCR1, FXR1, GATAD2A, GATB, GFM2, GK, GOLT1B, GPAT3, GPBP1, GPS1, GTF3C3, GTPBP10, GTPBP3, HCLS1, HERC4, HMG20A, HOXD9, HRAS, HSCB, IBA57, IBTK, IDH3B, ING4, INPP4A, JADE3, KANK1, KBTBD7, KMT2A, KRR1, KRT14, KRT16, KRT17, KRT6A, LAMA1, LENG8, LMO7, LRRC8E, LRSAM1, LSG1, MAN2B2, MAP7D1, MAPRE2, MARCHF6, MAT2A, MBD1, MBD3, METTL18, MGST2, MOCS2, MORC3, MRPL1, MRPL23, MRPS14, MRPS18A, MSI2, MTA2, MTO1, MUL1, MYL6B, MYL9, NBAS, NCOR1, NIPBL, NISCH, NME6, NOP10, NOSIP, NSF, NUTF2, OGFRL1, OGT, OTUB1, PCM1, PDE6D, PDIA4, PDP1, PFKP, PGM2, PIP4K2C, PKP3, PLEKHF2, PLPP1, PLS1, PLXDC2, PNPLA2, POLR2D, POM121, PPM1H, PPP2CB, PRKCH, PRMT1, PRMT7, PSMD10, PTK2, PTPN11, RAB29, RABGAP1L, RAF1, RALGAPB, RAPGEF2, RBCK1, RBM23, RBM27, RBPJ, RC3H1, RGPD8, RMDN1, RMDN2, RNF14, RPL10, RPL36AL, RPL38, RPP30, RPS29, RPS6KA3, RUFY1, SARS2, SDR39U1, SEC63, SENP7, SEPHS1, SEPTIN7, SFXN4, SFXN5, SIGMAR1, SLC12A9, SLC25A10, SLC25A20, SLC35F2, SLC4A7, SLC7A6, SMARCE1, SMIM8, SNRPA1, SNRPD1, SNX5, SPCS1, SPTY2D1, SRC, SRFBP1, SRM, SRP19, SRXN1, SSX2IP, STAG1, SUPT7L, TADA2B, TBC1D22B, TBL3, TEX10, TFB1M, TGFB2, TGFBR2, THADA, TIFA, TIMMDC1, TMEM167A, TNK1, TOP3A, TOPBP1, TRIM27, TRIM33, TRMT61A, TRRAP, TSC22D2, TSLIG3B, TSPAN2, TSR3, TTC9, TUBB6, UBAC1, UBAP2, UBE2D4, UBN2, UBQLN1, UBR4, UCKL1, UFL1, UGGT2, UPF3B, VAMP8, VPS29, VPS33A, VPS33B, VWA3B, WHAMM, WRAP73, XPNPEP3, XPR1, XRCC4, YKT6, YWHAE, ZBTB44, ZFP28, ZFPL1, ZNF12, ZNF280D, ZNF451, ZNF579

Column: mmc16.xlsx-Supplementary_Table_15A-Unnamed_6; mmc16.xlsx-Supplementary_Table_15D-Unnamed_2; mmc16.xlsx-Supplementary_Table_15D-Unnamed_3
Genes (59): ACYP1, ADH5, ARF1, ATG3, CD82, DDB1, DMAP1, DUS2, EDRF1, EIF3M, ERC2, ERGIC2, ERI1, FADS2, FAR1, FBXO4, FDFT1, GABPB1, GNAQ, GOSR1, HACL2, HLTF, HSD17B12, HTATIP2, ITGB4, MRPL12, NAA15, NAT10, NEDD4, NUP107, NUP210, NVL, PANK3, PAPSS2, PLXNB2, POLD3, POLE, PPP6R2, PRODH, PROSER2, PTER, PWWP2A, RAB13, RAB34, RIC8A, SACK1D, SCRN2, SCRN3, SFXN3, SLC35E1, SLC7A11, SMARCA1, SNW1, STYX, TET2, TNS3, USP15, UTP14A, XPO5

Column: mmc16.xlsx-Supplementary_Table_15B-Unnamed_2
Genes (1191): AAAS, AACS, AARS2, AARSD1, ABCB1, ABCB10, ABCF2, ABHD11, ABHD12, ABHD14B, ABHD5, ACADM, ACADS, ACADVL, ACAP2, ACBD5, ACBD6, ACBD7, ACSF3, ACSL1, ACSS3, ACTN4, ADD1, ADGRG1, ADSL, AFG2A, AGO2, AGPAT1, AGPS, AGTPBP1, AHCY, AIDA, AIFM2, AIMP2, AKR1A1, AKR7A2, ALDH16A1, ALDH2, ALDH3A1, ALDH3A2, ALDH4A1, ALDH5A1, ALDH7A1, ALDH9A1, ALDOA, ALG9, ALPL, ALS2, AMACR, AMPD2, AMPH, ANAPC16, ANGEL2, ANKHD1-EIF4EBP3, ANKLE2, ANKMY2, ANKRD17, ANKRD52, ANO10, ANP32E, ANXA4, ANXA5, ANXA6, AP1B1, AP1G1, AP1G2, AP1S2, AP2A1, AP2A2, AP2S1, APEH, API5, APOOL, ARF4, ARF6, ARFGAP1, ARHGAP32, ARHGEF10, ARHGEF11, ARID3A, ARIH2, ARL5A, ARL6, ARL6IP5, ARL8B, ARMC10, ARMCX3, ARPP19, ARSB, ART5, AS3MT, ASF1A, ASF1B, ASH2L, ASL, ASNS, ASRGL1, ATAT1, ATE1, ATG16L1, ATG7, ATG9A, ATIC, ATP13A3, ATP1A1, ATP1B1, ATP2A3, ATP2B1, ATP2B4, ATP6V1B2, ATP6V1C1, ATP6V1H, ATP9A, AVL9, BACE2, BACH1, BCAM, BCAP31, BCAT1, BDH1, BDH2, BECN1, BET1L, BIRC6, BLM, BLOC1S3, BLOC1S4, BLVRA, BPNT1, BPTF, BRIP1, BSDC1, BZW1, C11orf68, C14orf119, C17orf75, C2CD5, C2orf76, C4orf33, C5orf24, C6orf120, C8orf82, CA2, CAAP1, CABLES2, CADM4, CAMK1, CAMKMT, CAP2, CAPN1, CAPN7, CAPRIN1, CASKIN2, CASP2, CASP8, CAT, CBX3, CCDC134, CCDC22, CCDC43, CCDC93, CCM2, CCNDBP1, CCT8, CD151, CD46, CD99, CDC25B, CDC45, CDC50B, CDCA3, CDH1, CDH6, CDK2, CDK4, CDK5, CDK5RAP1, CDK5RAP3, CDS2, CEP170, CEP170B, CEP97, CEPT1, CFAP20, CFAP418, CGN, CHAF1A, CHKA, CHLSN, CHMP1B, CHMP2A, CHMP2B, CHMP4B, CHMP5, CHP1, CHTF8, CIAO1, CISD1, CLDN4, CLGN, CLPTM1L, CLUH, CMIP, CNOT12, CNP, COA7, COASY, COBLL1, COCH, COG2, COG4, COG6, COL12A1, COL2A1, COL6A1, COMMD3-BMI1, COMT, COPB2, COPS6, CORO7-PAM16, CPD, CPLX1, CPOX, CPT2, CRABP2, CRAT, CRB3, CRELD1, CRELD2, CROT, CRYBG3, CRYL1, CSDE1, CSK, CSNK1D, CSNK1E, CSNK1G3, CSPP1, CSTF3, CTDSPL, CTNNB1, CTNNBL1, CUEDC1, CUL1, CUL2, CUL4A, CUL4B, CUL9, CYB5B, CYB5R4, CYBA, CYFIP2, CYLD, CYP4V2, DAAM1, DCAF11, DCAF13, DCAF16, DCAKD, DCBLD2, DCK, DCTN3, DCUN1D1, DCXR, DDR1, DDX19A, DDX21, DDX28, DDX39B, DDX42, DDX47, DDX49, DDX5, DDX50, DDX54, DDX6, DECR1, DENND6A, DERA, DGCR2, DGKE, DHCR7, DHRS3, DHX29, DHX38, DHX40, DIABLO, DIAPH1, DIAPH2, DIAPH3, DIS3, DIS3L, DLST, DNAJA3, DNAJB1, DNAJB14, DNAJB2, DNAJC1, DNAJC5, DNAJC7, DNPEP, DNPH1, DPAGT1, DPH6, DPM1, DPP7, DPY19L1, DSN1, DUT, DYNC1H1, DYNC1I2, DYNC2H1, DYNLL1, DYNLL2, DYRK1A, EBP, ECD, ECH1, ECI1, ECSIT, ECT2, EDF1, EEF1A2, EEF1D, EEPD1, EFCAB14, EFHD2, EHF, EIF2AK4, EIF2S1, EIF3K, EIF4EBP1, EIF4G2, EIF5A2, ELAC2, ELP5, ELP6, EML3, EMP2, ENDOG, ENO1, ENO2, ENOSF1, ENPP1, ENPP4, ENTPD5, EPB41, EPHA5, EPN2, ERAL1, ERBB3, ERGIC3, ERLIN2, ERMP1, ERO1B, ESCO1, ETFB, ETNK1, EVL, FAF1, FAHD2A, FAM114A1, FAM120B, FAM91A1, FANCL, FARP1, FASN, FASTKD5, FBP1, FBXL18, FBXO30, FBXW8, FCGRT, FDXR, FGD4, FGGY, FHOD1, FKBP7, FLCN, FLOT1, FLOT2, FNTA, FRMPD3, FSCN1, FTO, FXN, G3BP2, GAA, GABARAPL2, GABPA, GAK, GALC, GALNT12, GALNT7, GALT, GAP43, GAS2L3, GBA2, GBF1, GCAT, GCFC2, GCLM, GCNT1, GDI1, GEMIN5, GFPT2, GGCT, GGCX, GHDC, GLDC, GLRX, GLS, GMNN, GNE, GNG5, GNL2, GNPAT, GNPDA1, GNPDA2, GNPNAT1, GOLGA8N, GORASP1, GOT1, GPALPP1, GPAT4, GPATCH11, GPATCH8, GPD1L, GPR180, GPRIN1, GPT2, GRAMD4, GSN, GSR, GSTK1, GSTM2, GTF2A2, GTF2H2, GTSE1, GUK1, HADHA, HAPLN3, HAT1, HAUS4, HBB, HCFC1, HDAC6, HDGF, HEATR3, HEXIM1, HINT2, HIRIP3, HK1, HLA-C, HLCS, HMGA2, HMGB2, HMGCL, HMGCR, HMGN5, HMOX1, HNRNPR, HOOK3, HSD17B4, HSDL1, HSPA13, HSPB1, HSPE1-MOB4, ICA1, IDH1, IER3IP1, IFIT1, IFT56, IFT81, IFT88, IGF2BP2, IGF2BP3, IGSF3, IKBIP, IKBKB, ILK, IMMT, INTS15, INTS8, IPO13, IQGAP1, IRGQ, ISCA1, ITGA1, ITGA2, ITGA5, ITGA6, ITGAV, ITGB3, ITGB5, ITPKC, ITPR2, ITPR3, JMJD6, KATNAL1, KATNB1, KHNYN, KIAA0930, KIAA1549, KIF14, KIF20A, KIF23, KIF5B, KIF7, KIT, KLF16, KLHL13, KLHL14, KNSTRN, KNTC1, KPNA4, KRABD3, KRT84, KTI12, L3HYPDH, LAGE3, LANCL1, LATS1, LBR, LDHB, LHPP, LIG1, LIMD2, LIN52, LIN7A, LIPA, LLGL1, LMAN1, LMAN2L, LMF2, LMOD1, LNPEP, LNX2, LONP2, LPCAT3, LPCAT4, LPIN1, LRCH4, LRP1, LRP6, LRR1, LRRC40, LRRC41, LRRC42, LSM14B, LSM2, LSM4, LUZP1, LYAR, LYPLA1, LYPLA2, LZTFL1, M6PR, MAEA, MAGOHB, MALT1, MAN2A1, MAP1LC3A, MAP1LC3B, MAP2, MAP2K1, MAP2K7, MAP4, MAP4K3, MAP4K5, MAPK13, MAPK8, MAPK9, MBTD1, MCEE, MCFD2, MCM2, MCM3, MCM6, MCM7, MDH1, ME1, MED17, MED20, MED22, MED24, MED28, MED30, MED4, MED8, MEGF9, MFF, MGAT1, MGAT2, MICAL2, MID1, MID1IP1, MIER3, MIOS, MISP, MMADHC, MMS19, MOB1B, MPP1, MPP2, MPV17L2, MPZL1, MROH1, MRPL37, MRPL39, MRPL40, MRPL53, MRPS11, MRPS22, MRPS27, MRPS28, MRPS34, MSH6, MSX1, MTARC2, MTERF3, MTF2, MTHFR, MTHFS, MTMR6, MTPN, MTR, MYBBP1A, MYO1C, MYO6, MZT1, N4BP1, NAA16, NAA25, NAAA, NAB1, NAB2, NADK, NAGK, NANS, NASP, NAT14, NCAPH2, NCEH1, NCK1, NCK2, NCKAP1, NCOA1, NDC1, NDRG3, NDRG4, NDUFA7, NDUFB10, NDUFB11, NDUFB3, NDUFB5, NDUFB6, NDUFB7, NDUFV1, NDUFV2, NDUFV3, NECAP1, NEDD8, NEDD9, NEK1, NEK7, NELFB, NENF, NF1, NFKB1, NFKB2, NIPSNAP1, NLN, NMD3, NME3, NMRAL1, NNT, NOA1, NOB1, NOC3L, NOL3, NOTCH2, NOVA1, NOXA1, NPHP3, NPLOC4, NQO1, NR2F6, NR3C1, NRAS, NSL1, NT5C, NT5DC2, NTMT1, NUB1, NUCB2, NUDCD2, NUDT14, NUP155, NUP50, NUP58, NUSAP1, OCIAD1, OCLN, OCRL, OMA1, OS9, OSBP, OSBPL11, OSBPL2, OSTM1, OTUD6B, OXR1, OXSR1, P4HB, PAAF1, PACSIN1, PAF1, PAK1, PAK1IP1, PALD1, PALLD, PARD6B, PARN, PARP2, PATZ1, PCBD1, PCCA, PCMTD2, PCNA, PDCD4, PDIA6, PDLIM5, PDRG1, PDSS2, PDXP, PEA15, PEX14, PEX3, PFDN2, PFKL, PFN2, PGM1, PGM3, PGRMC1, PHB1, PHF23, PHKG2, PHYH, PHYHD1, PI4KA, PIGS, PIK3C2G, PIP4K2A, PIP5K1C, PIR, PITHD1, PITPNA, PITPNM1, PKMYT1, PLA2G4A, PLBD2, PLCB1, PLCB3, PLCD1, PLCD3, PLEK2, PLEKHA2, PLK1, PLOD1, PLOD3, PLPP6, PLXNA1, PM20D2, PMM1, PMPCB, PNO1, PNPO, POFUT4, POGLUT1, POLA1, POLD2, POLDIP2, POLE2, POLE4, POLR1D, POLR1E, POLR2M, POMK, POP1, PPAT, PPIL1, PPM1A, PPP1R14B, PPP1R14C, PPP2R1B, PPP2R5E, PPP6R3, PRADC1, PRDX5, PRIM1, PRIM2, PRKAB1, PRKAG1, PRKAR1A, PRKCD, PRKCSH, PRMT5, PROM1, PRPF18, PRPF6, PRR11, PRR15, PSAT1, PSME1, PSME2, PSME3, PSTPIP2, PTBP2, PTGES2, PTP4A2, PTPN6, PTPRJ, PTRH2, PUM1, PURA, PWP1, PYCR2, PYGL, QPCTL, QRICH1, QSER1, QSOX1, RAB18, RAB1A, RAB1B, RAB21, RAB28, RAB2A, RAB39A, RAB3B, RAB3IP, RAB6A, RAB6B, RABGAP1, RABGGTA, RABGGTB, RALB, RALGPS2, RANBP2, RANBP6, RAP1GAP, RASA3, RBBP4, RBBP7, RBL1, RBL2, RBM22, RBM3, RC3H2, RCN2, RDH11, RDH14, REEP1, REEP5, RFK, RGL2, RHOD, RIF1, RIGI, RILP, RIMOC1, RNASEL, RNASET2, RNF123, RNF2, RNF214, ROCK2, RPA3, RPF2, RPL23, RPL23A, RPN1, RPS15, RPS19BP1, RPS27A, RPS4X, RPS7, RRM1, RRP12, RRP15, RRP7A, RRP8, RSL1D1, RSPRY1, RTCA, RTN1, RTN2, RTN3, RUNDC1, RWDD4, RXRA, S100A16, SACM1L, SAE1, SAMD4B, SAPCD2, SBNO1, SCCPDH, SCFD1, SCOC, SCP2, SCRN1, SDHAF3, SEC11A, SEC14L2, SEC23A, SEC24C, SEC61A1, SEC61B, SECISBP2L, SELENBP1, SEMA3B, SEPTIN5, SEPTIN8, SEPTIN9, SERAC1, SERBP1, SERF2, SERPINB1, SERPINB9, SF3B2, SF3B6, SFN, SFT2D3, SFXN1, SFXN2, SGTA, SH3BP1, SH3D19, SH3GL2, SH3GLB2, SH3KBP1, SH3PXD2B, SHCBP1, SHOC2, SHROOM4, SHTN1, SIAE, SIGIRR, SIRT2, SIRT5, SIVA1, SIX4, SIX5, SKA3, SKP2, SLC12A2, SLC12A4, SLC12A7, SLC15A1, SLC1A4, SLC1A5, SLC25A24, SLC25A25, SLC25A3, SLC25A40, SLC27A3, SLC27A4, SLC27A6, SLC30A5, SLC35D1, SLC39A14, SLC39A6, SLC4A2, SLC7A1, SLC9A1, SLFN5, SLK, SMAD3, SMARCA4, SMARCA5, SMARCAD1, SMPD4, SMYD5, SNAP29, SNIP1, SNRNP27, SNRPD2, SNRPE, SNTB1, SNTB2, SNX7, SPAST, SPATS2, SPC25, SPRY1, SQLE, SQSTM1, SRD5A3, STAM2, STARD10, STAT2, STAT3, STAU1, STIM1, STK17B, STK38, STRAP, STRBP, STT3A, STX17, STX3, STX5, STX6, STXBP2, STXBP4, SUMO2, SUMO3, SURF6, SUZ12, SYNE2, SYTL4, TAF4, TAF6, TAGLN3, TANC1, TBC1D24, TBC1D5, TBPL1, TCAF1, TCEA1, TCEAL1, TCEAL3, TCF4, TDG, TDRD7, TDRP, TECR, TEFM, TFDP2, TGFA, THBS1, THG1L, THUMPD1, THYN1, TIMELESS, TIMM50, TIMP2, TIPIN, TIPRL, TK1, TKT, TLE3, TLK1, TMCC1, TMED4, TMED5, TMEM106C, TMEM134, TMEM164, TMEM192, TMEM209, TMEM230, TMEM237, TMEM245, TMEM259, TMEM263, TMEM33, TMEM41A, TMEM43, TMEM62, TMLHE, TMSB4X, TMT1A, TMTC3, TMUB1, TMX1, TMX3, TNFAIP8, TNFRSF10A, TOM1L1, TOMM34, TOR1AIP2, TP53I11, TPM1, TPPP3, TPRG1L, TRABD, TRAPPC12, TRAPPC4, TRIM16, TRIM25, TRIP12, TRIP6, TRMT11, TRMT13, TRMU, TSC22D4, TSG101, TSR1, TTC14, TTC19, TTC39B, TTC5, TUBG1, TULP3, TUSC1, TUSC3, TVP23B, TWF1, TWF2, TXN, TXN2, TXNDC12, TXNDC15, TXNRD2, TYK2, TYW3, UAP1L1, UBA2, UBA3, UBAP1, UBE2G2, UBE2K, UBE2L3, UBE2S, UBE2T, UBE2Z, UBE4B, UBL3, UBR2, UBR7, UBXN2B, UBXN6, UFSP2, UGDH, UPP1, UQCRB, UQCRH, USP1, USP24, USP3, USP4, USP48, USP5, UTP15, VASN, VAV2, VBP1, VCL, VDAC1, VKORC1, VMA21, VPS37A, VPS54, VRK1, VWA8, WDHD1, WDR4, WDR44, WDR45B, WDR48, WDSUB1, WNK2, WTAP, XIRP2, XPO4, XPOT, XRCC1, XRN1, XTBD1, XYLB, YBX1, YEATS4, YIF1A, YRDC, YTHDF3, ZBED1, ZBED3, ZBTB35, ZDHHC20, ZFAND5, ZFR, ZFYVE19, ZNF143, ZNF148, ZNF618, ZNF621, ZNF703, ZNHIT6
